Paper: PMC12147842
Source: Rummagene, which extracts columns of genes from supplementary tables. Genes are given as human symbols even where the study used another organism, and not in the table's order.

Column: main.nxml-Table_1-Gene
Genes (8): ARG1, CD86, CXCL14, CXCL16, GAPDH, IL1A, IL24, MRC1
